Paper: PMC13507060
Source: Rummagene, which extracts columns of genes from supplementary tables. Genes are given as human symbols even where the study used another organism, and not in the table's order.

Column: 41467_2026_75810_MOESM3_ESM.xlsx-S7_MutSig2_Output-Hugo_Symbol
Genes (40): ACTN2 ALPK1 APOB ARFGEF3 ARID1A ASXL1 ATP1A4 ATRX BRAF CARMIL3 CBY2 COL6A5 DNAH7 DSCAM DSG2 FLT4 FRY GLI3 IGSF9B KDR LRP2 LRPPRC MKI67 NCKAP5 NOS1 NOTCH1 PLCG1 PLCH1 POT1 PTPRB PTPRO RIMS2 SETBP1 SI SIGLEC9 SLC4A3 TAT TP53 TSC2 TTN

Column: 41467_2026_75810_MOESM3_ESM.xlsx-S8_Sarcoma_Genes-Gene
Genes (247): ABCB11 ABRAXAS1 ACD AGL AIP ALK ANKRD26 APC APOBEC3B AR ASXL1 ATG2B ATM ATR ATRX AXIN1 AXIN2 BAP1 BARD1 BLM BMPR1A BRAF BRCA1 BRCA2 BRIP1 BUB1B CBL CDC73 CDH1 CDK4 CDKN1B CDKN1C CDKN2A CDKN2B CEBPA CEP57 CHEK1 CHEK2 COL7A1 CREBBP CTC1 CTR9 CXCR4 CYLD DDB2 DDX41 DHCR7 DICER1 DIS3L2 DKC1 DOCK8 EGFR ELANE EP300 EPCAM ERBB4 ERCC1 ERCC2 ERCC3 ERCC4 ERCC5 ETV6 EXT1 EXT2 EZH2 FAH FANCA FANCB FANCC FANCD2 FANCE FANCF FANCG FANCI FANCL FANCM FAS FAT1 FGFR2 FGFR3 FH FLCN FMR1 FOXE1 G6PC1 GALNT12 GALNT14 GATA1 GATA2 GBA1 GJB2 GLI3 GNAS GPC3 GPC4 GREM1 GSKIP HABP2 HFE HMBS HNF1A HOXB13 HRAS IDH1 IDH2 IKZF1 IPMK ITK KIT KMT2D KRAS L2HGDH LMO1 LZTR1 MAP2K1 MAP2K2 MAX MC1R MEN1 MET MITF MLH1 MLH3 MPL MRE11 MSH2 MSH3 MSH6 MTAP MUTYH NBN NF1 NF2 NFIX NHP2 NKX2-1 NOTCH3 NRAS NSD1 NTHL1 NTRK1 PALB2 PARN PAX5 PAX6 PBRM1 PDGFRA PDGFRB PHF6 PHOX2B PMS1 PMS2 POLD1 POLE POLH POT1 PPOX PRF1 PRKAR1A PRSS1 PTCH1 PTCH2 PTEN PTPN11 PTPN13 RAD50 RAD51 RAD51C RAD51D RAF1 RB1 RECQL RECQL4 REST RET RFWD3 RHBDF2 RPL11 RPL15 RPL26 RPL27 RPL31 RPL35A RPL5 RPS10 RPS19 RPS24 RPS26 RPS27 RPS29 RPS7 RTEL1 RUNX1 SAMD9 SAMD9L SBDS SDHA SDHAF2 SDHB SDHC SDHD SERPINA1 SETBP1 SH2B3 SH2D1A SHOC2 SLC25A13 SLX4 SMAD4 SMARCA2 SMARCA4 SMARCB1 SMARCE1 SMO SOS1 SOS2 SPOP SPRTN SRP72 SRY STAT3 STK11 SUFU TERT TFAP2A TGFBR1 TGFBR2 TINF2 TMEM127 TP53 TP53BP1 TP63 TRIM37 TSC1 TSC2 TSHR TSR2 UROD VHL WAS WRAP53 WRN WT1 XPA XPC XRCC2 XRCC3

Column: 41467_2026_75810_MOESM3_ESM.xlsx-S9_Germline_PV-SYMBOL
Genes (206): AARS2 ABCA4 ABCA7 ABCB11 ABCC6 ACADS ACADVL ACSF3 ADA ADGRV1 AFG2A AGXT AIPL1 ALDOB ALMS1 ALPL ANO5 AP5Z1 APC ARSA ASL ASPA ASPM ASS1 ATM ATP6V0A4 ATP7B B3GLCT BBS10 BBS2 BCKDHB BEST1 BRAT1 BRCA1 BRCA2 BTD C2 C6 C8B C9 CABP2 CAPN3 CBS CCDC39 CDAN1 CEP290 CERKL CFTR CHEK2 CHRNG CNGA1 CNGA3 COL7A1 CPAP CPT2 CRTAP CYP1B1 CYP21A2 CYP27B1 CYP4V2 CYP7B1 DBH DGUOK DHCR7 DHTKD1 DLD DNMT3A DUOX2 DYSF EIF2B2 EIF2B5 ERCC2 ERCC3 ERCC4 ERCC8 EXOSC3 FAH FANCD2 FANCI FGD1 FH FKBP14 FKRP FKTN FLG FMO3 G6PD GAA GALT GBA1 GBE1 GJB2 GLB1 GNPTG GNRHR GP9 GPSM2 HADHA HBB HEXA HMGCL HSD17B3 IDUA IL12RB1 IRAK4 KIAA0586 LAMA3 LAMB3 LIPA LRBA LZTR1 MCPH1 MEFV MITF MMAA MMAB MPO MPZL2 MRE11 MRPL44 MSH2 MSH6 MTFMT MUTYH MYBPC3 MYO15A MYO7A NADSYN1 NBN NCF1 NDUFB3 NEB NMNAT1 NPC1 NPHP3 NPHS1 NR2E3 OAT OBSL1 OCA2 OPTN PADI3 PAH PCDH15 PEX1 PEX12 PEX6 PEX7 PGAM2 PIGG PIGQ PKHD1 PKLR PMM2 POLG POMT2 POT1 PPA2 PRMT7 PROM1 PSAT1 PYGM RDH5 RECQL4 RTEL1 SBDS SCARB2 SDHA SELENON SERPINA1 SLC12A3 SLC22A5 SLC26A2 SLC26A4 SLC3A1 SLC45A2 SMPD1 SPG7 SRD5A2 STAR STRC TGM1 TH THOC6 TMEM231 TMEM237 TMEM70 TMPRSS3 TOP3A TP53 TPP1 TRAPPC11 TSEN54 TSHR TTPA TTR TUBGCP4 UNC13D USH2A VARS2 VPS13A VWF WDR72 WFS1 XPC XRCC4

Column: 41467_2026_75810_MOESM3_ESM.xlsx-S10_Mutation_DEG-driver_mutation; 41467_2026_75810_MOESM3_ESM.xlsx-S11_Mutation_DEG_Pathways-driver
Genes (6): KDR LRP1B MYC PLCG1 POT1 TP53
